Gene lists read by software from the paper's tables and supplementary files (Rummagene). Names were converted to human gene symbols, whatever the organism studied; row order is not kept.

Genes (22): GPC6, MORC1, DPP6, SCHIP1, PTPRD, ANXA13, SGK1, LAMA5, IDH3B, OR5D14, FHAD1, ANKS4B, DISC1, ZFAT, RNF113B, HOXD4, CPE, KCTD14, STAU2, FOXP2, COL18A1, NPAP1
Column: 42003_2020_857_MOESM3_ESM.xlsx-Supp_Data5-Unnamed_17
Caption: Supplementary Data

Genes (24): TERT, ATM, GREB1, FOXO1, KANK1, PDHX, TNRC6B, RAP2C, SULT1E1, WT1, WNT4, MCM8, TEX11, TP53, SALL1, DMRT1, STN1, ZNF346, SIRT3, DRC9, LRRC34, SCFD2, BET1L, NEK10
Column: 42003_2020_857_MOESM3_ESM.xlsx-Supp_Data13-Nearest_Gene
Caption: Supplementary Data

Genes (5): WNT4, EEFSEC, AGTR2, EBF1, ADCY5
Column: 42003_2020_857_MOESM3_ESM.xlsx-Supp_Data14-Unnamed_13
Caption: Supplementary Data

Genes (24): KDR, MLLT10, BMF, IGF1, CCDC170, IL1A, VEZT, ETAA1, FSHB, WNT4, PDLIM5, DNM3, RIN3, RNLS, SKAP1, SYNE1, GDAP1, TNS3, GREB1, CEP112, SLC19A2, ID4, IGF2BP3, FN1
Column: 42003_2020_857_MOESM3_ESM.xlsx-Supp_Data15-Nearest_Gene
Caption: Supplementary Data

Genes (114): ARMC2, TERT, GRHL1, HTR3B, CTBP2, HLA-DOA, SLC25A37, COX18, AR, ATM, KNL1, RFX7, ATF7IP, MAD1L1, BIK, DAB2IP, FGF10, NOTCH4, EMSY, MSMB, SHROOM2, MAP2K1, TET2, EEFSEC, HOXB13, PKNOX2, HNF1B, HLA-DRA, EHBP1, B3GAT1, THADA, DEDD2, FBRSL1, TOR1A, ARHGAP6, LMTK2, UBAP2, HAUS6, NEDD9, MYO9B, TBX5, BCL2L11, CHD3, SLC7A3, PPFIBP2, GGCX, TCF7L2, KDM2A, RNLS, PDLIM5, TTC28, GDF7, ADGRG1, XAGE3, MBNL1, RBBP8NL, RAD51B, INCENP, ATAT1, BCL2, DNMT3B, MPHOSPH6, COPRS, SALL3, COL2A1, CDCA7, MECOM, TCF4, ITGB8, CASP8, RASSF3, TRIM8, CLDN11, KCNN3, NLGN3, JAZF1, AFM, FERMT2, TSHZ1, DOCK2, ZGPAT, COL23A1, MDM4, PEX14, DENND4B, SUGCT, BLTP3A, MLPH, TNS3, EBF2, MRPS18A, KRT8, ITGA6, RNF43, CDKN1B, CCHCR1, TNRC6B, ZBTB38, SIDT1, MOB2, FARP2, NOL10, PAX9, VPS53, TUBA1C, MMP14, MBD2, RGS17, SLC22A3, MMP7, PPP1R14A, KLK3, GOLPH3L, TRIM31
Column: 42003_2020_857_MOESM3_ESM.xlsx-Supp_Data17-Nearest_Gene
Caption: Supplementary Data

Genes (1979): FOSL2, RNF166, MYH9, SPATA17, RETREG2, CFAP299, RAD18, CDKN3, FOXO1, TTC13, VIT, TSPAN9, HDAC9, CPD, GNPDA2, MEX3B, CPNE3, RGS12, RUSF1, STC1, PRKCA, MKX, TDRD7, MAEA, GLIS3, PTPN14, PLOD3, MAP6D1, FANCI, PTCH1, AKAP13, ITPKC, RGS7BP, KCNK9, QSOX2, EIF4E2, KIF6, TRPC6, ZNF518A, TGFBI, BANF2, CISH, ERBB4, ZNF844, LAMC1, ELL, TRIM41, COMMD7, PDE3A, SRGAP1, ZKSCAN8, ADA2, CADPS2, CYSLTR2, STX8, SELENOP, BARHL2, DLK1, ZRANB2, DET1, ZBTB4, BCL9, VPS37D, CLEC14A, GNPTAB, UTP6, NAT16, PLCXD3, TCF4, VEPH1, N4BP3, KCNJ12, KHNYN, RGS17, SLC68A1, CHRNA6, SCIN, ARL11, LSM4, DNM3, MRPL23, PDIK1L, MICB, ENPP2, DDX46, ZNF483, TNRC6A, NPAS4, ZC3H11A, NUCB2, CAMK1D, ZNF710, UBR4, CD79B, PSMD2, ASXL2, CALHM1, LDLRAD3, KLF3, CSGALNACT2, COLGALT2, IP6K3, MFAP2, TRIM66, OTUD1, RGS3, PLOD2, EPAS1, TENT4A, TXNDC17, TRIP11, MAFK, B3GNT2, SUFU, PRUNE1, MSGN1, AXIN2, FNDC3A, CPEB1, AFAP1, CEP192, KPNA3, TMEM161B, FBXW8, LMNA, C6, NKX1-1, GPD2, WNT9A, NME1-NME2, ATP1B2, LMF1, COL6A1, ZNF19, ACOT11, TASOR, PAM, TM2D3, POU1F1, MAP2K4, FBP1, PARVB, COL6A3, CCN5, CLIC4, HSD17B3, CALCOCO2, ALPK3, FAF2, CRISPLD1, HMGXB4, FBXW4, SCP2, CFDP1, ZNF423, IPPK, GFPT2, ZBTB20, RTN1, CDK17, MOXD1, LMAN1, COL1A2, DDX27, HLA-F, PHTF2, RASA2, ALCAM, MGAT1, CPZ, GIP, FAM114A1, LMAN2L, ZNF462, KLF14, XRRA1, SLC25A37, MYO1F, PROSER2, EPDR1, ADAMTS10, IDE, ELOVL3, FEZ2, SBF2, CLEC3A, TBX15, EYA1, ACO2, TMEM71, DENND1A, ZNF608, TBCD, MVK, BTBD3, MXD4, KCNQ1, KYAT3, KDM6B, COL14A1, CHST11, CEP120, RPL6, DLC1, FNIP1, TK2, ZBED8L, VANGL2, NCOA1, ZNF25, ITGB8, TMEM202, PM20D2, MEP1B, HLA-DRB1, EFCAB13, EXOC4, PDGFC, RUNX2, ERG, HGFAC, NOX4, TMEM229A, NASP, IFT88, TAOK1, ZNF318, TLK2, ZNF112, TEX264, THBS2, MORC3, ZZEF1, AP1G1, IGF1R, TLR4, BAMBI, INTS3, GHR, DPYD, POLR1B, DNAAF9, HEXB, IFT140, ASB1, RORA, CHMP3, CCDC88A, ARHGAP12, IGF2, MC4R, SPATS2L, SERPINA1, CYP26B1, ZRANB3, CELSR2, ANPEP, TIMP2, EIF3H, HEMK2, KIF11, GRB10, HLA-DQB1, NEK7, ZSWIM3, NYAP2, TAOK2, PREX2, FURIN, CNDP2, LDAH, LHPP, ATF7IP, NCKIPSD, RAF1, ATP5MC2, SFXN2, SERAC1, DLGAP1, SCMH1, IGFBP5, HMG20A, VWA8, FRYL, IQGAP1, GALNT12, SCML4, CREB3L2, CTSF, NKX6-1, PKIA, NSRP1, NRSN1, SOAT1, ZNF784, CLIP1, RYBP, SERPINE2, SPRYD3, RAB18, VWC2, GHSR, ADCY3, PIEZO1, FAM204A, CDH22, EML5, FBLN5, SPINDOC, GBF1, MAP4K3, BBS9, TTN, SRP9, PDCD6IP, MEPE, ADAR, ANGPT1, MIA2, NACA2, ATF7, FKBP5, RBMS3, PLEKHH2, GLMN, FDX1, NPR2, TENT2, AAGAB, TLN1, GCLC, MFSD2B, PPP2R2D, PRR5L, DYSF, ACSM1, ZNF438, VTI1A, CDC42BPA, CABLES1, HMCES, CTDSP2, ATP5MK, PIK3R1, PDE4D, LRMDA, MYMK, FER1L5, CDKN1A, CCDC6, H6PD, PRAG1, UBE2Q2, LAMA2, FN1, SLC39A8, FLNB, PFKFB2, PAPSS2, NCAPG, CHMP4B, TRIM71, FRA10AC1, NID2, PDE8A, COL7A1, SLC1A3, SPMIP6, SLC9C2, MFGE8, CEP63, BAIAP2, PLEKHA6, HOXD3, KCTD19, ANKS3, SH3GL3, ADAMTS3, RNF212, POLE, DMP1, MSRB3, ADAT2, CUL1, CHST4, PDCD11, YTHDF2, TXN, IRF3, CCDC50, PIPOX, GPX7, CCDC91, LDLRAD4, FAM3C, ZNF829, TCOF1, INSIG2, FAM76B, HMBS, ERRFI1, ALX4, SELENON, TBC1D22A, LIMCH1, SYN3, ANTXR1, USP34, MED13, FAM178B, BMAL1, ARID3B, DACH1, NPC2, UXS1, CCDC3, CA14, ICA1, NAV1, PELI2, BICRA, MSC, FAM222B, FAHD2A, CENPP, PRRC1, GIGYF2, KNTC1, ZBTB46, PTP4A2, CAMKV, PNMA8A, RHCE, ASB13, MATN3, PEMT, PIK3IP1, STMN2, TSTD2, NCAPH, RIBC2, PELI3, ACTR3, CCDC47, CDC20B, XDH, PDLIM1, SMARCD3, ZBTB34, NUCKS1, TPH1, SRPK2, MED13L, CA10, CRISPLD2, KIAA0319, TFG, EML6, KLHL29, UBR1, PRSS16, PLEKHA4, PTPRF, ABT1, TSPAN13, NTF3, SLC6A13, NUDT6, ACTRT2, FUT8, TSLIG3A, BTBD9, SQOR, UBE2V2, INSM1, DPYSL2, TFB1M, EXTL3, SAMD9, SPG7, PPP3R1, RCN2, SORL1, ETV1, CYP17A1, THOP1, ITPR2, HCN4, NAB1, VPS8, BRD3, FBXW11, ELMO1, UBC, TENT5C, NR3C1, FOXP2, LOXL1, KIF1A, RBM6, CHD9, ATAD5, PUM2, SKI, RAD51B, TGFBR3, NOSTRIN, MMAA, FILIP1, TICRR, TLK1, WAC, ANXA1, CACUL1, POLD3, SMLR1, PCNT, PPA2, FGF1, LOXL2, TLE1, ADRB1, ADISSP, ADAMTS2, HABP4, ATG12, HMGA2, HINT1, FOXL1, RASSF8, ZNF451, RHBDD1, GRK5, MYH7B, HORMAD2, MPP7, CGN, TTC27, KCNK2, MLLT1, CARNS1, ACP6, G2E3, PDE3B, ARHGEF11, IKZF2, MPPED1, PWP1, LSR, MTMR11, LINGO1, HERPUD1, GSN, REEP3, PEAK1, ZMIZ1, SSH2, BSN, TYW1B, DPP8, TLCD3A, EYA4, FOLH1, GLCCI1, SYNE3, CDS2, GIT1, BCL11A, RASA1, ARID1A, SYMPK, TUFT1, SLC38A9, TFEB, B4GALNT3, CAPZB, HDLBP, BRICD5, GNGT2, TBX4, KIF1B, PHLPP2, GDNF, CENPO, F2, ATP9B, GLI2, ODAD2, SPRY2, CPED1, MSRA, RPS9, ELP1, RCSD1, METTL3, POLR2A, MRPS21, SMIM23, UST, ESR1, DUSP4, CPNE8, VTN, ZNF346, ZRANB1, RABGAP1, RNLS, ARSG, ETFBKMT, RBPMS, TPO, NFKBIL1, SUSD5, CDKN2C, CD276, TBC1D1, BCKDK, NRXN3, PBX4, WHR1, RHOD, CACNA1D, ZNF628, TRIB1, CYTL1, BCL7A, ARHGAP21, PPM1A, MAP2K6, OR5J2, IL20RB, ADCY9, C6orf58, PTBP1, MCPH1, CDC42EP3, GRID1, TMEM131, CHORDC1, RAB28, PLEC, L3MBTL3, MYO9B, HYCC2, IRX5, ZKSCAN3, CDH11, PHF2, ARHGAP24, CDK14, TNR, RIPK3, ITSN2, CATSPERB, BLM, RMND1, TTLL12, MARVELD3, SPATA31D1, GPHN, CYFIP2, KIAA1614, CACNA1H, TNPO3, ADGRD1, CYBRD1, RERE, C8orf34, NOA1, INPP5E, COLEC12, LATS2, SATB2, SCAP, WNK1, CNIH3, EHBP1L1, RPL29, CBLB, TNFAIP8L2-SCNM1, STXBP4, FRY, RFX2, ADARB2, TMBIM4, PRIM1, BMP5, NSD1, ACOXL, ULK4, SMAD6, CALU, ASAP1, DAB2, MOS, ZNF543, LOXL4, C2CD4A, PICALM, ERGIC2, SLC30A10, TRPS1, TAP2, FRK, DYRK1A, PTRHD1, RDH14, LRRFIP2, FBN1, ADAMTSL1, MNAT1, ITPK1, ADAMTS5, ZNF219, CNKSR3, FAM120A, SP7, FGFR4, ARHGAP26, HPN, BABAM2, SSBP2, SETDB2, DCTN2, MYH7, SPPL3, TAB1, GPATCH2, NR3C2, HSPB7, PAX3, DLGAP4, NEO1, YIPF5, NGEF, OR10V1, CA8, PHGDH, PIM1, PLVAP, ARHGEF12, UBTD2, ARHGEF19, PPP4R2, RBFOX1, NCOA5, NNT, PARP12, OR2B6, TGFB3, GLS, SOCS2, GNAS, AKR1C1, CLNK, TPST1, NOL9, PSEN2, IGFBP1, NUCLEOLIN, KANSL2, GOLIM4, FOXD2, YWHAB, GMDS, ZFP64, DCAF7, EIF6, SMIM20, MGST3, PPP2R5C, RANBP10, ARID4B, CRIM1, POLL, HMGA1, ANKS1A, FERD3L, CTIF, UGGT1, PARN, AHCYL2, LCORL, PNPO, DRAM1, CALHM3, PRR16, CALCA, ATG7, ERI1, SRGAP3, COL6A2, ABCA3, TLN2, CHCHD3, FIP1L1, WNT9B, ZSWIM6, SLC35A4, HNF1A, UBE4B, MPHOSPH6, ELOVL6, AFG2A, TRIM48, POLN, IGF2BP3, RARA, PDS5B, ODF2L, MICALL2, CRACD, C17orf67, XRCC1, MAP3K1, ARSB, H1-0, SH3PXD2A, MRPL4, GLIS2, TTLL6, PRMT7, CRADD, OTUD4, LGR4, GPR78, GPR19, VAMP5, FOXO3, LTBP2, MED9, DGKH, KCNIP3, KCNJ15, FBXW12, SFMBT2, NAA25, CENPM, AKAIN1, CAPZA1, CAMP, CCND1, CAMKMT, LRRK2, PLEKHM1, ACAN, CCDC57, ACSBG1, EFHC1, PTH1R, HPD, INO80, PACSIN2, CDC42SE2, SERPINA6, UHRF1, GHRHR, BOK, TGFBR1, TENT4B, TULP3, PELO, AK3, NOP58, WNT5A, UTP4, FHL2, CHD7, MGA, FIGN, RNF34, KCNG3, MBD2, COX6B1, PXK, KIZ, AGFG1, TRPM3, CRYZL1, INO80C, RBBP6, ZNF799, ZNF641, PXDN, SNED1, ADAM17, CMTR2, PROKR1, SRD5A2, PPP1R3C, ADAP2, USP49, RAB11FIP4, ARF3, MEAF6, HOMER2, MAFB, CCDC87, NR5A2, IMPA2, EFL1, PTPN9, SLC25A44, SP6, C14orf39, FBXO4, SMG6, EXOSC9, ACSS2, ATP23, EPC1, RSPO3, SPRED2, MKLN1, KIF16B, BNC2, LTBP4, CFAP61, TTK, SCN4A, MAPK10, CRPPA, CFAP65, CERS2, PI15, HMGN2, FOXK2, LCOR, CDK6, KCTD9, SPRED1, IST1, CLDN4, GATA2, CHURC1-FNTB, ARHGAP32, AFF1, MARK3, MYBL1, DCC, SMAD9, PML, ELN, PAX9, HP, KANK2, TARS1, WWOX, AAMDC, ETS1, EZH1, EPB41L2, SCAPER, SH3YL1, FAM234B, BMP6, MYEOV, RHOU, CD164, FAM161A, ZNHIT6, GLIS1, PPARA, PHYKPL, HOXA3, PIK3C2A, IQANK1, SRBD1, CDK5RAP3, CDC14B, NEFM, ARAP3, ETAA1, PRKCD, ZNF507, ADAMTS19, JAG1, MEF2A, FLRT2, NDUFB8, ZNF687, NEDD4, RAB40C, ZNF341, COL16A1, DTL, XPR1, NKX3-2, GAB2, PRRC2C, MYO9A, NEDD1, NOG, SPAG17, CHSY1, KCNA7, CCND2, SBNO1, E2F7, SEMA3D, DIPK1A, GIPC2, ZNF304, NF1, AOPEP, PPP2R5E, THSD4, SIX6, PDE2A, MCMBP, SERPINF1, ELP6, HSPG2, SERPINC1, PCOLCE2, VPS54, BST2, ZFP57, COL9A2, GAB1, USP7, LOX, SLC22A3, CCDC66, CCNH, LRP1, YWHAE, TOPBP1, MEMO1, ANKRD30A, USP12, PRKCE, SIK3, ZNF831, PCGF5, PTX4, SMOC2, RPN2, HECW1, OSR1, ZHX3, C12orf56, MBNL1, DBX1, NFAT5, CMIP, RFT1, ALDH3B2, NELFA, WDR70, GGACT, GJA1, SEM1, LRCH1, RBMS1, PSMD1, KNOP1, WDR3, ITGBL1, NCOR2, UBTFL1, C10orf71, SERPINH1, BBX, CDC7, NFIC, FBLN1, CYP2C19, SLBP, PARD3, DLEU7, TRA2B, ERC1, TBC1D5, CTCF, SPIRE2, RREB1, PRTFDC1, PABPC4L, CALCR, HNRNPUL1, CSGALNACT1, POTEA, MEOX2, SRRT, DENND6A, ZNF420, MAST4, ATP9A, DNAAF8, FAM20A, RHOA, SNAI1, MC3R, COL27A1, PITPNB, ELAVL1, ZFHX3, CACNA2D3, ANK3, KIFAP3, ZUP1, DCDC1, PITPNM2, ATP2B2, HTR1B, HHIP, THAP1, CDK5RAP2, DPEP1, A3GALT2, NIPSNAP2, TRMT44, GRK6, MTOR, PTPRN, TPCN2, SKP2, IGF1, FGFR2, YAP1, ZYG11B, SF3A3, AGAP1, PTPRR, GRPEL2, WDR72, NAV3, COG6, LIMD1, MAP4K4, FRZB, HOXD12, NMT1, TMEM107, ABRAXAS2, KMT2B, SPARC, USP10, COPZ2, SORBS2, MUSK, SASH1, MAP2K5, HNRNPC, PAPLN, SUPT3H, SH3RF3, COL2A1, MACF1, SMARCA2, ARHGAP10, HMGCLL1, FER, OR4A47, TRMT2A, SDCCAG8, FBXO27, ZFP41, ALPL, UQCC5, OXCT1, TYW1, PRDM11, LPAR1, SEC23IP, LRP12, PLXND1, SRRM2, MTFMT, BCL2L11, SIM2, KIF21A, CHD1L, MIER1, ATXN10, KALRN, IGF2BP2, PLA2G6, DNMT3B, CNNM2, DIPK1B, CNOT12, DIS3L2, BPTF, EHBP1, TXNRD1, CENPW, TBXT, PPM1B, KPNA7, CSMD1, GALR1, PLEKHM3, TTC7A, TMEM106B, PSMB1, ARRDC4, LSM3, GCC2, SMAD1, FAM13A, SPARCL1, DICER1, CXCR5, RYK, LDHB, WWP2, ZNF92, CBX6, MYO18A, REPS1, ASTN2, CNOT4, ZNF469, SLA2, VGLL3, XPO7, ZHX2, COX18, ANXA9, FIBP, CD2AP, DUSP10, ADCY5, ARHGAP22, ABCE1, SMCHD1, SLC38A1, SMOX, EVA1B, ANP32B, SUSD1, PNKD, ARL15, RCBTB1, PHF11, TANC1, AHR, COL11A2, APOLD1, PDE7B, DOT1L, WDR81, KANK1, THADA, GJC3, PARL, SLC24A3, NR2C2, DOCK3, SOWAHB, LPP, CHCHD7, TDRKH, ZNRF3, TERB1, TCF20, NHEJ1, KMT5A, OR5W2, DHRS7, SRC, FKBP6, ANKH, TEAD1, SBNO2, AKR1A1, NUP205, MOCS1, EED, SSBP3, FBXO3, RRAS2, CS, IL16, PRKCZ, VAMP1, ZNF169, PRKG1, SNX29, OIP5, HSCB, TP53, PDXDC1, PEBP4, DNMT3A, SOCS5, CUL4A, TGFB2, RPS21, PDIA6, POLR1F, MEF2D, SFRP1, TEDC1, DNMT1, ST6GALNAC3, CUX1, RASGEF1B, TULP1, STK4, HEY2, WWC2, PDE11A, MORN1, UBE2L3, PDK4, SLC8A1, OSTN, MAP3K3, FANCD2, CROCC2, HSD17B11, PCNX4, TCF7L2, LRP5, HFE, ZNF521, BTN3A2, SAP30BP, ZSCAN9, TTLL5, CPAMD8, PLAG1, TMEM270, UBE2L6, LSP1, TNC, FHIP1A, SCARF2, BNIPL, SMARCA4, DDA1, EIF2AK3, ABHD15, GUSB, MAP2K1, PATJ, DIDO1, OR8K1, ZNF532, DNAAF10, GLI3, SIRT6, DOCK9, PREX1, URB1, NR2E3, KLHL42, RNF19A, KCNJ2, SPART, FUBP3, DYM, AMZ1, CYP19A1, TRIM8, KBTBD2, UBE3D, CELF6, COG4, CTNNA3, ALG10B, MYOF, CXXC5, COL11A1, NUDT5, PAPPA, SYT17, BLMH, DAAM1, NMBR, RSRC1, SPSB1, RABGAP1L, ZNF827, PTPN4, RAPH1, MAP4K5, PTPRG, SLC2A1, SEMA6D, NCR3, MAPKAPK5, LY86, TNXB, HNRNPD, TNRC18, BAHCC1, ELF2, CRK, PAX8, STN1, LUM, GASK1A, ZNF143, PEX2, TTC39A, RASSF6, RSF1, PRLR, ADAMTS6, HS6ST1, WNK2, FZD7, PBLD, PRKG2, LIN28B, EBPL, ALG6, KIF18B, LPXN, FGFRL1, GREB1, CEP128, DR1, PDE6A, PABPC1, SLC7A1, SLC16A9, PAX2, WBP1L, PSTPIP1, SAMD12, TMEM132B, HOMEZ, ENPP1, RIMKLB, MTERF1, CDADC1, CEP112, GADD45A, ZMPSTE24, FGGY, DUSP29, PCDH18, ROR2, USP15, ZFAT, SLC44A2, TMEM129, PTPRK, LTBP1, EVA1C, SYTL2, ST3GAL1, USP3, ACBD4, TET2, CREB5, PLEKHA7, PDE1A, PRDM13, DDR2, GRM1, GALNT5, KLF11, LPL, ANAPC10, BCL6, ZDHHC5, CSF2, SMIM14, NFATC1, GLDC, BNIP3L, LRRC38, PAN3, DDC, NCAM1, FST, SCUBE3, VPS13B, INHBC, BOC, DLX5, SPAAR, NCKAP5, ASL, FBXO9, INS-IGF2, BRAP, DBF4B, TBX18, FOXP1, KDM7A, ANGEL2, DROSHA, EMC3, OLFM3, CDC42SE1, PHC1, DAAM2, ERGIC1, SOX5, NPY, PXMP4, ZBTB38, TBX3, CENPX, SYNPO2, KCNJ16, TACC1, SHOX2, GNA12, ODF1, PPARD, HIVEP3, PPP2R3A, MROH1, PLCE1, SLC6A6, TMEM165, DENND2B, SLC16A7, MAP2K2, AP3B1, GALNS, ALDH1L2, COMMD4, SOX14, SESN1, SMAD7, GYPA, PRDM1, ZSCAN25, ARL14EP, TTC32, ICAM3, CPN1, ECE1, SLC22A4, GSTP1, ZEB2, MYO1C, HIRA, UQCC6, SLC26A8, MAX, USP36, TRIM23, KCNK5, TPX2, CPPED1, HLCS, BEND6, NPBWR1, PALM2AKAP2, TULP4, ACTG2, ENKUR, STC2, ZNF273, USP8, BBS1, PNPT1, RALY, PSMD13, FGD5, NPPC, WDPCP, CTNNB1, RAB22A, IGFBP4, OSBPL7, TSPAN33, LMF2, RELA, IGF2BP1, ADCY6, ZNF471, SLC44A4, CLASP2, SAP130, PAPPA2, MAP3K7CL, IBTK, ZNF652, FGF2, RAPSN, CREB3L1, CXXC4, PDE10A, CSK, SOST, CEP104, KCNE2, ZC3HC1, FRS2, HSD11B1, EMC2, COL24A1, DSE, NBEA, HMGN1, GRIP1, SCUBE1, STAG1, TMEM171, IL17RD, FGF18, EVX1, RALGPS1, KY, MECOM, VGLL4, CTDSPL, GJC1, LRRC55, SGMS1, APP, OVOL1, PTPN1, PLEKHA1, DYNC1I1, PAH, CPN2, DUSP7, GIGYF1, TNP1, ZNF678, ANO1, CCNE1, SPTBN1, CIAO3, JAZF1, MYPN, PARP9, LAPTM4A, SH2B3, TC2N, CHRNB3, LRRK1, SELENOF, SPR, PTPRJ, CCDC73, DIS3, MAPK1, AOC1, SAMD4A, HAPSTR1, TET1, GLDN, PFKP, USP37, PDCD6, DCST2, PRIM2, CHD8, CLHC1, FBN3, ZCCHC24, KCTD7, OGA, PIGK, LIG1, RORC, SLC23A2, AFAP1L2, ADO, CAB39L, NPAS3, UQCC1, INSR, KLF5, SLC45A4, TEKT5, SLIT3, FBXO17, ADAMTS17, DDAH1, LRRC69, NFATC4, GGTA1, PCDHB16, INPP4A, TLE4, QPCT, EBF2, WNT3, S1PR2, PAMR1, GFRA3, LFNG, RBL2, DAB2IP, PHLDB1, ZFP36L2, FAR2, TNN, DMAC2, FGFR1, DDX6, STK3, SYNE1, APOE, SLC12A1, GABRG1, CCNA2, CCND3, JHY, TTC7B, CSPG4, IER2, GPLD1, PROC, BBS4, HAUS2, KDM4C, CDKN1B, SUCLG2, FAM53B, CCDC175, SLCO4C1, PIP4K2B, THRB, SKOR2, TTC3, PTPDC1, CREBRF, PTPN11, WASHC3, HAO1, PGS1, DHCR24, SLCO1C1, NDRG2, CCDC196, GNG7, ZGPAT, AAK1, ZFP1, NT5DC1, GRK2, NAA30, ZNF98, WNT4, CCNF, P3H2, NINJ2, EBF1, KCNH2, SPTBN2, NTN1, ATF1, MYBL2, RARB, PPP1R21, CPNE1, ISM1, DSCAM, ALX1, ADAMTS12, SKIL, CCT6A, FLI1, PITRM1, CHD6, VPS33A, MYT1, TBC1D21, TOP6BL, TOP1, PLCD4, METTL8, ZNF384, TCP11, LINC02210-CRHR1, ZNF638, NPVF, HDGFL1, TENT5A, PHF20, MROH8, BMPR1A, MAN1A2, LTO1, ATL2, OR5T2, ANKFN1, TUBA4B, WDFY2, HDAC11, FMN2, CYP26A1, RUNX3, SCN2A, ZNF333, HIVEP1, AXIN1, TXNDC5, GRB2, GRAMD2A, TP53INP2, MYCN, NPR3, CARS1, AP4E1, PMAIP1, TMEM176A, RAD51AP1, DCUN1D4, BIRC6, SFRP2, GAL, ADAM12, FANCC, EVI5, ADGRG6, MEGF9, ID4, UHRF2, SAE1, SLC1A4, REC114, ETV6, GCK, GML, SEMA6C, SLC14A2, TNS3, HEXIM1, GRM4, LNX2, AKT1, KTN1, HS3ST5, FBN2, LCA5, AUP1, NSF, HECTD4, FNDC3B, STOML1, MLXIPL, CD248, BCL2L2, ATAD2B, BOD1, ABCB4, MRPL42, CCDC85A, SPTY2D1, COL8A1, ABR, CLK3, PIEZO2, RFX6, MED26, PLPP1, MTCH2, CKAP4, CES3, OTUD7B, NADK2, VTA1, ADAMTSL3, BCKDHB, TNPO1, ILRUN, RPE, RAP1GAP2, SLC22A1, SCARA3, TRAP1, PCSK5, CUBN, NFKBIA, SLF2, CALCRL, RNFT1, NDUFA13, FOXN3, SPRY4, SCAF11, LPCAT1, NRG4, KLHL9, BTN2A1, BMP2, OR4C46, EPB41L1, ADAMTSL4, KLF2, EFEMP1, TMEM259, LRRC8C, NOSIP, DKK3, TECPR2, VGLL2, ADGRV1, XXYLT1, RRBP1, RFC1, TMEM38B, BAG3, GARIN2, HS6ST3, HOXB3, DDX4, SPIDR, HNRNPK, GASK1B, DCBLD1, SDR16C5, PHF21A, LUZP1, ZBTB7C, ISG20, SNAP91, COL15A1, ZDHHC7, KIF14, IGFBP3, ZNF385B, ITGA9, ADAM28, RAPGEF5, PCSK6, ZNF536, TGIF2-RAB5IF, ACY3, LOC105369591, LILRB5, PLPP3, STARD3NL, SLC38A4, MZT1, PTBP3, ARSJ, GCKR, PTK2, PPDPFL, TUT7, TLE3, NFIL3, SP3, CEP250, PRRX1, PSORS1C1, ERF, LOC101060341, KLF10, PCGF2, C5, TMEM266, SLC12A2, RTN4, KANK3, IL40, SMAD3, FUS, PRG3, SAXO1, PTHLH, IPO8, CDKN1C, PUM1, SLC1A7, ALG10, HMHB1, YEATS4, ROCK2, DCBLD2, ARID5B, DMGDH, BMF, NEGR1, XPNPEP3, SMOC1, SPATA31C2, TAT, PNP, SENP6, ADTRP, PRDM16
Column: 42003_2020_857_MOESM3_ESM.xlsx-Supp_Data19-Unnamed_13
Caption: Supplementary Data

Genes (40): PTCH1, AGER, CDC123, TGFB2, KCNQ5, AP1S2, ARMC2, KCNS3, EFCAB5, EEFSEC, RARB, LTBP4, ADAM19, CISD3, PID1, C1GALT1, MMP15, FGD6, ZKSCAN1, SH3GL3, ADGRG6, KCNE2, CHRM3, LRP1, CCDC38, FAM13A, TEKT5, CYFIP2, ITGA1, HHIP, MGA, NCR3, NPNT, SPATA9, MFAP2, ASTN2, HDAC4, LST1, CFDP1, THSD4
Column: 42003_2020_857_MOESM3_ESM.xlsx-Supp_Data20-Nearest_Gene
Caption: Supplementary Data

Genes (65): NT5DC2, PRKG2, ADAMTS9, MFAP2, LIN28B, RSPO3, ITGB8, LOXL1, LTBP1, CPEB4, TGFB2, ZNF423, JAZF1, EFEMP1, ADAMTS17, HOXC5, PTCH1, MAP3K1, PPP2R3A, HLX, NFE2L3, RYBP, FBXW11, GNA12, LCORL, CABLES1, SUFU, ADGRG6, ZBTB38, FER, KCTD19, BMP2, CEP295, ADAMTS10, TSEN15, HOXA11, SPAG17, DNMT3A, HMGA2, COL6A1, CCDC91, SMAD3, VEGFA, HMGA1, ADAP2, SLC22A4, DNAH10, NPR3, LEKR1, ADAMTSL3, ANKS1A, ACAN, FGFR4, ZNRF3, JUND, MSC, EZH2, HHIP, SF3B4, PEPD, FNDC3B, TRIP11, FILIP1, PCSK5, ITGB6
Column: 42003_2020_857_MOESM3_ESM.xlsx-Supp_Data21-Unnamed_13
Caption: Supplementary Data

Genes (17): TBX3, FGFR2, GATA6, CIMAP1A, WDR11, CTAGE1, EBLN1, BCL11A, H2BC13, TERT, CLPTM1L, GATA5, HNF1B, RNASEH2B, TBX5, DNAJC1, STARD4
Column: 42003_2020_857_MOESM3_ESM.xlsx-Supp_Data22-Nearest_gene
Caption: Supplementary Data

Genes (138): GRP, KAT8, POC5, IFNGR1, AGBL4, CBLN1, ZFR2, ANAPC4, ERBB4, KCNH2, RABEP1, PJA2, ETV5, MAP2K5, SMG6, GRID1, FIGN, MC4R, ZNF133, ZBTB10, TFAP2B, ADCY3, ECE2, GNAT2, ZNF169, PXK, ACHE, UBQLN4, PRKN, USP53, TLR4, ENTPD6, CADM2, EIF4G1, NRXN2, RPTOR, LONRF2, NT5C2, TCF20, HIP1, PSMD2, ETS2, RALYL, HIP1R, PRKAG1, SEC16B, FPGT-TNNI3K, OLFM4, FUBP1, DMXL2, DPYD, TAL1, LRP1B, SCARB2, MTCH2, HSD17B12, RASA2, KCTD15, BDNF, GNPDA2, TMEM18, SHISA4, MACF1, C17orf58, GALNT10, EHBP1, EPB41L4B, SBK1, MASP2, ILRUN, HNF4G, NLRC3, APC, CPNE7, NAV1, NEGR1, FTO, ZNF502, INO80E, LUZP1, LINGO2, USP37, FHIT, ZBTB7B, GPRC5B, RAB21, CELA2B, UBE2E3, ATG4B, GIPR, GFRAL, ZWILCH, FOXO3, AKAP10, CREB1, SIGLEC9, LMX1B, CCDC171, RMC1, R3HCC1L, PPARG, DHX36, PJA1, TRIM66, QPCTL, HHIP, SLC35G2, HIF1AN, CRACR2B, TOMM40, TRIM65, CTBP2, ASB4, CLIP1, VPS11, ELAVL4, RARB, STXBP6, BCDIN3D, SLC39A8, PRKD1, KSR2, NRXN3, ATP2A1, KCNK3, REXO1, ZFHX3, PTBP2, GBE1, DDX20, RAPGEF3, ZFP64, ANKRD26, ZC3H4, PGPEP1, CADM1, CALCR, TCF7L2
Column: 42003_2020_857_MOESM3_ESM.xlsx-Supp_Data23-Nearest_Gene
Caption: Supplementary Data

Genes (7): FAT4, GDF7, WNT4, SALL1, IMPDH1, EFEMP1, TBX5
Column: 42003_2020_857_MOESM3_ESM.xlsx-Supp_Data25-Unnamed_5; 42003_2020_Article_857.nxml--Gene
Caption: Supplementary Data

Paper: PMC7078216
